Gene lists read by software from the paper's tables and supplementary files (Rummagene). Names were converted to human gene symbols, whatever the organism studied; row order is not kept.

Genes (13): AMHR2, AR, ATM, CHD7, CYP17A1, EMX2, FGFR1, GATA4, GNRHR, NIPBL, NR0B1, RSPO1, WT1
Column: diagnostics-11-02107.nxml--Variant_HGVS

Paper: PMC8620580
